Source: Rummagene, which extracts columns of genes from supplementary tables. Genes are given as human symbols even where the study used another organism, and not in the table's order.

Genes (81): SDF2L1, IGFBP5, NDRG2, SAR1B, DTNA, EMP1, TGM2, RHBDF2, INPPL1, CFLAR, ADM, SLC9A9, TAGLN2, YBX1, CARHSP1, COMMD2, EYA2, SLC16A3, RALGDS, VHL, METRN, CLIC1, TNPO1, GADD45G, S100A10, PTPRZ1, PTTG1IP, BCAN, IGFBP7, ADGRG1, SFMBT2, SERTAD1, MKNK2, KCNN3, CPNE3, NFKBIZ, HSPA1A, RHPN2, PLOD1, IER3, BTG3, PLXDC2, HSPB1, PDK4, CDKN1A, CCDC50, GBP2, ZFP36L1, KLF15, MSN, DNAJB1, BTG1, BST2, RPN2, DPYSL3, SOX4, P4HA1, CXCL16, DYNLT1, ANXA2, BAG3, GYPC, DFFA, JUN, CEBPD, TNFRSF1A, RPS15A, MCL1, PALLD, CD14, CACHD1, ARRDC4, ABCA1, TIMP1, SLC2A5, LYN, VAMP8, RPS2, RGS2, FBLN2, NQO1
Column: Table_5.XLSX-ASD-related_risk-Supplementary_Table_5_ASD-related_risk_and_cell-type-specific_gene_sets_used_for_GSEA_of_Slc6a20a_HT_and_HM_transcript_groups
Caption: al., 2011; Werling et al., 2016 (details on these gene sets are summarized in **Supplementary Table 5**)  Gene sets used in the GSEA analysis  Click here for additional data file

Genes (346): CYBRD1, YES1, IL17RB, BTG1, CLDN5, SLC39A12, MOB3C, CSRP2, GPR137B, CHST3, SERP1, HIBADH, FXYD5, XPR1, MGST1, ANGPTL4, TTC38, PPP1R14B, ARHGEF6, SOD2, PARP14, TM4SF1, SHMT2, S100A10, RUFY3, RNF114, APOE, GPT2, NXT1, IFITM3, EMX2, GJA1, LAP3, TAP1, RHPN2, SLC3A2, ZC3HAV1, AKR1C3, ATP6V0E1, CYB5B, DBI, LRIG1, SCRG1, ZIC2, ROM1, ACAA2, IRF9, YAP1, CNN3, IFITM2, NTRK2, TLN1, CDH5, ANTXR1, RPS6, SHC1, KANK1, ITGA6, ZFHX3, IFI35, CFLAR, VAMP5, PODXL, RPS19, LYN, IGF2BP2, DDAH2, KLF15, MCL1, SLC15A3, ASCC2, NIBAN2, C1orf162, FBXO8, TRIM47, NFE2L2, PTPN12, EHD4, APPL2, CMTM3, RDH10, VIM, RPS15A, ADAMTS1, TAF10, GNAI3, RAB34, RIN2, PHF11, EDNRB, HLA-E, HLA-A, PSAT1, GNAI2, HSDL2, MSN, RAP1B, HEBP2, NRAS, SERF2, ANO6, CDK2AP2, NFKB1, MVP, RAB3IL1, TGFBR2, RPN2, STOM, TUBB2B, MT1X, PPFIA1, RAB29, NEK6, FERMT2, SBF2, ANXA2, AXL, ICAM2, DECR1, LAMB2, CEBPB, AQP4, CDK4, C1QTNF1, SORBS3, COMT, AHNAK, RHBDF2, ADD3, TRIOBP, TYMP, IGFBP7, SLC16A3, CCNG1, LEPROT, PLSCR4, SNAP23, HDAC1, SELENON, IDH1, ECI2, MERTK, PLIN2, GBP2, XAF1, SERPINB6, MAPRE1, TIPARP, PALLD, PIEZO1, STOX1, ATP1B2, NQO1, BGN, ZFP36L1, TMT1A, RHOC, PARP4, TPP1, PRDX6, SNRPG, SERPINA3, SLC39A1, MYH9, TGFBR3, SCARA3, CHPT1, TDP1, YBX1, CD81, GNS, S100A16, PLCD1, TSEN34, CEBPD, HADHB, SERPING1, IFITM1, CTSH, ITGB5, GSTP1, CD151, AK2, ACSL5, TRAF3IP2, FCGRT, PNP, GLIS3, PITPNC1, FYN, SOX9, RPS27, CPT2, LIX1, ITGAV, ALDH1L1, CPNE3, MAPKAPK3, NES, PDK4, SEC61A1, BBOX1, GATAD2A, AGT, SLC7A2, GFAP, DYNLT1, TRIP6, SIPA1, VANGL2, BAG3, BNIP2, RPL18, TEAD2, TMX1, DTNA, SUCLG2, MYL12A, NECAP2, ADORA2B, PON2, RPL14, GNG5, ITPKB, HEY2, TIMP1, OAF, EMP3, CACHD1, SEMA4B, SP110, LGALS3, UBE2L6, IL18BP, LY96, WASF2, AK4, STK3, FAM107A, TMEM51, LRRC32, STAT3, BCCIP, TAGLN2, ASAP3, CDKN1A, PLTP, PRCP, ACOX1, UBXN2A, EFNA1, ENTREP1, IL10RB, WLS, EXOG, PTTG1IP, CARHSP1, B2M, RPS2, EPAS1, RAB31, PRDX1, CHSY1, SLC44A2, RFXANK, ALDH9A1, ZNF423, TGM2, CALR, DDIT4, LPP, NFKBIZ, RRAS, CD68, TSPO, ELF1, ADGRG1, ALDH4A1, COL4A1, CDC42EP4, DCAF12, TBL1X, CXCL16, DHRS3, NPC2, SEC11A, SAR1B, ACTL6A, ANXA5, JAM2, CNIH4, FTL, LRP10, FSTL1, CCNK, RAB5C, FGF2, CAV1, TMEM216, TMEM150A, MSI2, SAT1, FAM89A, ZFP36, CCDC50, PTBP1, PSMB8, USP3, GNA12, EMP1, ITGB1, PIR, BST2, ABCA1, FGFRL1, PLOD2, VAMP8, PSME1, SOX2, NHERF1, S1PR1, HSCB, FAM111A, SDF2L1, DSE, HSPB1, RHOBTB3, NFIA, NINJ1, TMEM179B, CLIC1, LRP4, TNFRSF1A, TMBIM1, CD14, SRGN, RPLP1, GNA13, CTDSP2, TP53BP2, SAP30L, EPHX1, CIB1, HMG20B, CAT, SASH1
Column: Table_5.XLSX-ASD-related_risk-Unnamed_1
Caption: al., 2011; Werling et al., 2016 (details on these gene sets are summarized in **Supplementary Table 5**)  Gene sets used in the GSEA analysis  Click here for additional data file

Genes (120): CAMK1G, ENTPD3, SHD, BAIAP2L2, ACTL6B, ASB13, GPRASP2, TSPYL2, ANKRD29, HAPLN4, PCSK1, ACTR1B, ATRNL1, KCNS1, INA, OXR1, TOX, ABCB9, ENO2, SH3GL2, VAMP1, ELAVL4, RAB37, CIRBP, IDH3B, NGEF, PVALB, GLS2, CADPS2, GAD1, CBLN2, SERTAD4, PNKD, SVOP, PIAS2, SLC25A12, CADPS, UCHL5, HARS1, NAP1L5, NME5, ATP1B1, ZNF25, EPHB6, NAPB, PREPL, SLC6A17, PTPRT, HYLS1, ABCG4, NEFH, ATP6V1A, ICA1, CPLX2, GFRA2, PTK2B, SCN1B, ATP1A1, NEUROD6, STAT4, DIRAS1, CHRM1, CPLX1, PFKP, COX7A1, PRKCE, GABRD, CACNA2D3, PAK1, GAD2, SCN4B, FGF9, ME3, ATP6V1C1, ARMCX5, UQCRC1, SLC29A1, MPP1, PNMA3, JADE1, TESC, STAC2, KIF17, SYT13, NCALD, GPX3, ATP2B2, GABRG2, POPDC3, NSF, CABP1, LGI3, TARBP1, ADPRHL1, ZNF365, STEAP2, TNNT2, FAM81A, EXTL2, STXBP1, RGS7, ETS2, ABLIM2, SLC25A27, CCDC25, VGF, TUBGCP5, KYAT3, ESRRG, SCAMP5, ADCYAP1, PELI3, AHI1, OGDHL, F12, CHGA, FNDC4, STAMBPL1, NMNAT2, ARMC8
Column: Table_5.XLSX-ASD-related_risk-Unnamed_2
Caption: al., 2011; Werling et al., 2016 (details on these gene sets are summarized in **Supplementary Table 5**)  Gene sets used in the GSEA analysis  Click here for additional data file

Genes (393): SCG5, PPP1R7, F12, FIG4, DLGAP2, STAC2, NFYC, LGALS8, SYP, TBC1D25, CDH18, CAMK1G, ADCY1, VDAC3, CABLES2, CNTNAP1, FGF9, NECAB3, BCL7B, USP5, PFKP, PKNOX2, STX3, NUAK1, GRSF1, SLC16A14, LRRC49, SH3GL2, ATP2B2, PTPRT, IPCEF1, SLC25A12, CAMSAP3, ABTB1, CACNB1, HSPA12A, CYP4X1, PPL, AP3B2, PCSK1, ME3, PEX14, NGEF, NPTN, KIAA0232, PELI3, DCAF4, ABCF3, CERS6, PTPN3, CACNG2, DLG3, MAPK1, CHRM1, ZNF365, OGDHL, DPP10, NDEL1, IDH3A, C6orf136, USP11, PDS5B, CAMK1D, ATP6V0A1, CLSTN1, GAL3ST3, GABRG2, MAP3K9, LRFN2, OBI1, MLIP, LNX1, SLITRK3, INPP4B, MAP1S, SLITRK4, CPNE4, AP2M1, SLC33A2, ATP1A1, PRKCE, ENTPD6, ABCB9, INA, GOT2, CDH22, KIF17, DLK2, TOX2, CALY, KLC2, NAPB, GPR162, SAE1, CDR2, PANK4, IQSEC1, PNKD, RTN2, LCMT1, RAB37, ICA1, ASB13, ZNF385B, CCKBR, ALS2, NKRF, IGFBP6, LPCAT4, ABCG4, DDX24, BBS7, MEN1, RALGPS1, ZNF25, FAM81A, MKX, REEP1, SLITRK5, KRT222, PAK1, INPP5J, CAMKV, OSBPL3, ACTL6B, CACNA2D2, CABP1, RCAN2, APBA2, KCNIP4, LRRC20, SEMA3A, NDRG4, DNAJC27, GLS2, KIFAP3, GPI, C11orf87, HK1, CAMK2G, PAK3, CAND2, ADPRHL1, CADPS2, AFTPH, RUNDC1, OXR1, GABRD, CPNE5, SRGAP3, SRA1, MCM4, DEPDC5, B4GALT6, TRO, CUL3, CLCN6, CAP2, FRMPD4, RAB15, FIBP, ATPAF1, TMEM59L, SULT4A1, PRRT3, OTUB1, SNAP47, SMAP2, HERC1, NDFIP1, SSBP3, PRDM2, PTPRN, TESC, NPM2, DCTN1, SHROOM2, PHKG2, ELOVL4, IFT122, RPRML, SRPRA, RRP12, UBE2O, STAMBPL1, CACNA2D3, PRKAG2, GALNT9, PIN1, DNM1, PLPP7, NCKIPSD, ATL1, ST3GAL6, ELAPOR1, LZTFL1, ATP2B3, FBXO33, PGBD5, ANKRD34A, NCALD, BAIAP2, KCNS2, EEF1A2, ANKRD29, CDK5, ITPR1, SERTAD4, RBFOX1, UNC13A, PREP, TSPYL2, SEMA4F, VSNL1, TPRG1L, CLIP3, IDH3G, TRAPPC9, SCN1B, NOS2, SPRYD3, FARSA, CDK5R2, MRPS2, RGS7, TWF2, MAPK13, SV2A, NUDCD3, GRM8, MICAL2, TMEM268, TAGLN3, MYCBP2, GLCE, GFRA2, CCDC184, VAMP2, ENO2, DNAI7, SLC9A6, CDH12, POPDC3, SLC17A7, SUGP1, PRPF19, SNAP91, SLC29A1, JADE1, TMEM169, KLC1, AP2A2, ACTR1B, RAB6B, RNF41, ATP6V1E1, DHDDS, RNF123, CAMK2B, RNF26, EPB41L1, LDB2, ANXA6, FAM174B, PPME1, ERLEC1, RAB40C, ATG16L1, RHBDD2, DPP6, TMEM130, AP2A1, SYNDIG1, UBL4A, ABCF2, DHPS, SLC38A1, HPS6, INTS5, RELL2, AP2S1, APBB3, ABLIM2, BSCL2, SLC39A10, ABHD14A, HMG20A, NSF, PSMD2, CKMT1B, SCAMP5, KALRN, STXBP1, SLC6A17, MPHOSPH8, CS, PISD, SSX2IP, LRRN4CL, ADARB1, MADD, MPP1, GLS, GDAP1L1, TUBG1, ACHE, PPP1R3F, CORO2A, ORC5, STAT4, RAI1, ELAVL4, ABCA5, RNMT, NEURL4, CHSY3, CELSR2, HAPLN4, EPM2AIP1, NPTX1, ETNK2, STX1A, C2CD2L, MAP2K5, WDR54, SLC22A17, CAPRIN2, DOC2A, MAPK8IP2, CPLX1, FLRT3, RAB9B, RAB11FIP5, TERF2, PPP2R5D, ESRRG, ASNS, SV2B, STRBP, FBXW7, SLC6A15, CYB561, LMO7, SYNGR1, GPS2, VAMP1, STAU2, GGA3, CHGA, CD99L2, ATP6V1B2, BTRC, EPHB6, ACOT7, NEFH, KLHDC3, CNTNAP2, C12orf43, PI4KA, MARK1, LRFN5, MAGEE1, SCN4B, PWWP2B, NMNAT2, OSBPL10, THOC5, PAM, FBXL15, STEAP2, YARS1, SLC39A3, AARS1, KIAA0513, MTMR7, CEND1, PTH2R, PLCL2, ZBTB24, DIRAS1, MCF2, ARHGEF11, SLC12A5, ATP13A2, AHI1, VPS33B, AARSD1, FHL2, THY1, CADPS, SNCB, TRIM3, MYPOP
Column: Table_5.XLSX-ASD-related_risk-Unnamed_3
Caption: al., 2011; Werling et al., 2016 (details on these gene sets are summarized in **Supplementary Table 5**)  Gene sets used in the GSEA analysis  Click here for additional data file

Genes (913): SYNGAP1, ZSWIM6, SPAST, ADAMTS18, GRIN2A, RLIM, MAOB, NTRK2, VRK3, CDH10, USP45, PHF8, DUSP15, KANK1, ADA, ZNF407, KDM4B, PRICKLE1, PCDHA4, ODAD4, MED13L, UPF2, C15orf62, GPHN, LRP2BP, NRXN1, NRP2, PCCB, CHD5, APBA2, ITGA4, OTUD7A, BTAF1, BCKDK, ACTN4, DOLK, LRRC1, SNX14, NCKAP1, HDC, GRIA1, HNRNPH2, CAMK2B, MCM4, EXOC6, ATRNL1, ADK, MAPK3, DMD, MARK1, CADM1, INTS6, PCDH15, PIK3R2, PNPLA7, MAPK12, NFIA, ITPR1, NTRK3, NUAK1, ANK2, TAOK2, SLC25A24, PHF2, TERT, SLC39A11, HYDIN, FAN1, MTHFR, ST8SIA2, MSANTD2, GRIK4, KMT2A, SLC24A2, HDAC4, KMT2C, GPR139, UBE3C, LRFN5, LMX1B, CYFIP1, SYNE1, KMT5B, ROBO2, GABRA4, NLGN3, PPP2R5D, RIMS3, ZBTB16, SMC3, SNX19, LZTS2, TET2, KATNAL1, TBL1X, QRICH1, LRP2, PECR, EXOC3, ADRB2, DLX6, ST7, TCF7L2, PACS2, ARID1B, LAMA1, KCNJ12, PHB1, PPFIA1, EPC2, NRXN3, UBA6, PRKDC, KCTD13, EN2, ATP8A1, SNTG2, ARHGAP32, BDNF, KATNAL2, DVL1, CREBBP, PLCB1, DIAPH3, EPS8, HDAC3, HTR2A, KCND2, SCN5A, CUL3, FOXP1, THRA, KDM6A, GRM5, CNTNAP4, SCN8A, TSHZ3, GSN, USP7, SCP2, TPH2, ATRX, BST1, ARHGAP15, SLC6A1, PCDH9, MAPK8IP2, PCDHA7, IFNGR1, PVALB, ADNP, CAMK2A, DLX1, MAL, GLIS1, TBL1XR1, JMJD1C, GPX1, AGBL4, RAI1, PCDH8, RORA, ACE, REEP3, NAV2, NFIX, POU3F2, MIB1, PCDHA11, CNKSR2, CLN8, SHANK3, MYO1A, SSRP1, SIK1, FBN1, RIMS1, CNTN3, GALNT13, ZNF827, DLG1, DNAH10, PCDHAC2, CUX2, LRRC7, CDK13, AGMO, PCDHA3, KLF16, YEATS2, EPHA6, CAMK4, DGKK, NCKAP5L, ROBO1, ATP1A3, SLC27A4, ZNF292, HECW2, SEMA5A, EPHB6, CAMTA1, DCUN1D1, SUCLG2, AGAP1, GSK3B, GRM1, MCC, SLC16A3, DHCR7, DNAJC19, DNAH17, DLGAP1, DNAH3, KCND3, C4B, CNR2, UBE3A, MYO16, PACS1, ABCA7, GALNT14, PRICKLE2, TERF2, PAX6, NXPH1, NIPA1, SOD1, ADORA3, MYO1E, DNM1L, PARD3B, AMT, SMAD4, KIF21B, MBD1, KHDRBS3, KCNT1, DAPK1, CEP135, MTX2, CACNA1E, CDKN1B, GRID2IP, AFF2, CD99L2, BAIAP2, PER1, DPP6, PTBP2, MEGF11, PCDHAC1, TNIP2, CAPRIN1, KIF5C, AKAP9, ATP10A, MBD6, WNK3, GGNBP2, TBC1D7, MC4R, FRK, RIT2, FEZF2, ATXN7, SYAP1, ICA1, ZNF462, PRUNE2, DLX2, SGSH, AGO1, NIPBL, BRINP1, ANXA1, NRXN2, LRPPRC, SETD5, CASK, GRM7, CAPN12, UBE3B, APBB1, UPF3B, YWHAE, NLGN2, WNT2, GRIK5, PSMD12, TSC1, DOCK1, GRIK2, GADD45B, DPP10, ARHGEF10, ANKS1B, SETDB1, GAS2, RERE, NTRK1, CYP27A1, SLC38A10, SBF1, CEP41, ATP2B2, NR2F1, APP, ACY1, DENR, SYN1, HERC2, CPT2, PLXNA4, ZSWIM5, UNC13A, FER, RGS7, SLC33A1, DLG4, NUP133, SLC30A3, GSTM1, SDK1, GNAS, DLGAP3, DAPP1, SLC25A39, ADORA2A, POLA2, JAKMIP1, SYN3, PRR12, PHIP, ASXL3, MED13, TOMM20, BCL11A, CHMP1A, CNTNAP5, DNER, TSC2, PAFAH1B1, SASH1, NR4A2, MACROD2, CD38, BCL2, CDKL5, OPRM1, PSMD10, TSPAN7, MYO5C, TBR1, HEPACAM, P4HA2, PER2, CX3CR1, LPL, HTR1B, SOX5, EBF3, SLC45A1, FOXP2, MFRP, POMT1, CIBAR2, EML1, SCN2A, FMR1, DPYSL2, OTX1, RAB39B, ERBIN, ARHGAP5, EFR3A, MECP2, SETD1B, AGTR2, MAGED1, KPTN, NF1, SLC35B1, ABCA13, PLCD1, PHRF1, OPHN1, DGKZ, STX1A, BIRC6, EGR2, MSR1, PLAUR, TBX1, HTR3A, TSN, ARHGAP24, GIGYF2, TGM3, SLC9A9, NELL1, KIT, INPP1, OGT, OCRL, CHRNA7, NSD1, HMGN1, SATB2, DYNC1H1, CHD1, NOS1, VASH1, LRBA, RANBP17, DCTN5, ZNF8, FOXG1, USP15, SMARCC2, ADSL, CCDC91, PLXNA3, HDLBP, TRPC6, PLPPR4, CNTN5, SRCAP, SIN3A, RBM8A, MNT, CELF4, RHEB, PCDH19, PRODH, NINL, ZNF804A, RNPS1, AUTS2, SETD2, IL1RAPL1, TTI2, GAD1, PCDHA10, CHD8, CELF6, SLC4A10, SLC22A15, FRMPD4, SHANK2, MED12, IQGAP3, TH, BRCA2, NRG1, DOCK8, CNTNAP2, DLGAP2, SMARCA2, TBC1D23, ITGB3, MDGA2, PAX5, SCN9A, PRKCB, YY1, PDE4A, TMEM231, FABP3, EIF4EBP2, CMIP, ERMN, AP1S2, LAT, THBS1, ZNF18, XPO1, AGAP2, RASD1, GUCY1A2, MYH4, HUWE1, NOS2, PTGS2, CHD7, CCT4, DEAF1, ERBB4, RFX3, MTF1, KIF13B, FBXO33, TRPM1, TRAPPC9, MET, DRD1, ELP4, CRHR2, EIF3G, TANC2, CTNNA3, PDE4B, HTR7, BCAS1, NEO1, POMGNT1, ERG, SMG6, UBL7, SLC12A5, CIMAP1D, CAMSAP2, RAD21L1, DSCAM, SLC1A2, MYO5A, EEF1A2, RAPGEF4, CHKB, ETFB, YTHDC2, ABAT, PTGER3, SMC1A, WDR26, WAC, CNR1, ZWILCH, SLITRK5, TRIP12, KAT2B, HSD11B1, RBMS3, FLT1, MBD5, RNF135, RNF38, TCF4, CACNA2D3, CACNA1B, PTCHD1, TBC1D5, KRT26, KDM5C, PPP1R3F, DPYD, RELN, TBC1D31, ASPM, SCN1A, HOMER1, JARID2, BRAF, EHMT1, ARHGAP33, DHX30, PTPN11, RAB43, PCDH11X, DVL3, HLA-A, GPR37, GABRB1, SLIT3, TAF1C, GRM4, F13A1, SND1, PLN, PTEN, DYRK1A, SYN2, GPC4, ASTN2, DDC, CLSTN3, BRD4, CSNK1D, MYT1L, GRPR, NTNG1, PPP2R1B, PREX1, SEZ6L2, SLC30A5, SLC25A27, TAF1, CACNA1H, AMBRA1, CNTN6, FBXO40, KRR1, ASS1, SGSM3, STXBP5, PEX7, HCFC1, NBEA, GABRA5, TRIM33, CACNA1G, RPL10, PPP1R1B, HDAC6, TRIO, PCDHA5, CTCF, IQSEC2, WDFY3, NCKAP5, DOCK4, AR, HLA-G, CDH9, SYNJ1, CD276, RBM27, ALDH5A1, GTF2I, MCPH1, LIN7B, GDA, GPR85, PCDHA9, CHRM3, GABBR2, CGNL1, HCN1, PCDHA6, PSD3, KDM5B, ZNF385B, MAPK1, EPHB2, MSN, DPP4, CHRNB3, SLC9A6, FHIT, GIGYF1, CADM2, DPYSL3, CADPS2, HNRNPU, MBD4, ANKRD11, GABRQ, KCNB1, PRKD1, OXTR, SCN7A, PCDH10, SLC16A7, RASSF5, FAT1, RAB2A, GATM, UBN2, HRAS, EP300, POGZ, FABP5, SH3KBP1, BBS4, CHD2, DAGLA, KDM6B, ANK3, STAG1, GAP43, VIP, RPS6KA2, CBLN1, CACNA1A, APH1A, GPC6, SYT17, CLSTN2, PCDHA1, SHANK1, IRF2BPL, RB1CC1, PHF3, SNAP25, GPD2, VPS13B, MTOR, C12orf57, TUBGCP5, KCNQ3, COL28A1, ADCY3, WNT1, FGD1, MAOA, TNRC6B, SLC7A5, KCNJ2, SPARCL1, SMARCA4, AFF4, ILF2, PCCA, CACNA1I, NR1H2, CUX1, ATG7, EPPK1, GRIN1, KCNQ2, MAP2, ITGB7, BIN1, KAT6A, RAB11FIP5, NR1D1, SLC29A4, CC2D1A, AVPR1A, STK39, GABRB3, STXBP1, ZMYND11, NAALADL2, SCFD2, PINX1, GRIK3, CEP290, CDC42BPB, CDH8, ADCY5, CACNA1C, UBR5, PCDHA13, SLC35A3, HIVEP3, IL16, CNTN4, SERPINE1, NDUFA5, NIPA2, PRPF39, PDE1C, EXT1, XIRP1, NCOR1, RPP25, EIF4E, CNTNAP3, ATP6V0A2, DIXDC1, TDO2, RBFOX1, SAE1, TOP1, KLC2, APC, PTPRB, CTNND2, NLGN1, SLC1A1, DDX3X, KMT2E, PCDHGA11, ASH1L, CARD11, ESRRB, DIP2C, EXOC6B, STAT1, WWOX, SYT3, LZTR1, XPC, MAGEL2, ADARB1, CCDC88C, ALOX5AP, ESR1, MBOAT7, PLXNB1, LAMC3, CDH11, CTTNBP2, LEO1, UBE2H, P2RX4, CIC, EMSY, CUL7, PDZD4, PCDHA2, GABRA1, PATJ, NACC1, SRSF11, IMMP2L, RAC1, CACNA1D, BAZ2B, GRID2, PIK3CG, VIL1, ELAVL2, GABRA3, DISC1, ELAVL3, NR3C2, DDX11, GRIP1, MOCOS, DMXL2, AHI1, GLRA2, CACNA1F, NEFL, PPM1D, UNC79, ARHGEF9, DOCK10, CSNK1E, SDC2, P2RX5, ACHE, LRFN2, TPO, TECTA, SLC6A8, DCX, SETDB2, SNRPN, KHDRBS2, TNN, DMPK, TOP3B, CDH22, VLDLR, GRIN2B, ZC3H4, FABP7, SLC7A7, HS3ST5, IL1RAPL2, GRM8, MTR, KCNMA1, CD44, TTN, ARX, PTPRT, DST, CIB2, GAN, ALG6, AHDC1, SETBP1, SLC7A3, FAM135B, PXDN, GRID1, EXOC5, GNB1L, IL17RA, SRGAP3, FGFBP3, MEGF10, CSMD1, CACNB2, CLASP1, NOS1AP, TCF20, UTRN, UNC80, ARNT2, TSPAN17, MCM6, EP400, UPB1, LAMB1, DAB1, TAF6, NRCAM, SLC25A14, CTNNB1, GOLM2, DIP2A, SRRM4, DRD2, ZBTB20, PTPRC, MYO9B, TLK2, CECR2, MBD3, POT1, GLO1, ALDH1A3, UBR7, DEPDC5, DUSP22, CNOT3, MEF2C, NAA15, KCNJ10, OFD1, RPS6KA3, PTK7, NPAS2, FOLH1, TRAPPC6B, KIRREL3, SLC25A12, DNMT3A
Column: Table_5.XLSX-ASD-related_risk-Unnamed_4
Caption: al., 2011; Werling et al., 2016 (details on these gene sets are summarized in **Supplementary Table 5**)  Gene sets used in the GSEA analysis  Click here for additional data file

Genes (424): CUL7, SYN1, PACS1, PTK7, CIB2, P4HA2, NIPBL, GTF2I, WDFY3, CACNA1G, GIGYF1, SNTG2, KATNAL2, PTGS2, NRXN2, AUTS2, DMD, MBD4, DPP10, TBL1XR1, ZMYND11, LMX1B, CDH10, ASXL3, BRAF, SND1, INPP1, WAC, TTN, MBD1, ANKRD11, CHD8, INTS6, CNTN4, HCN1, MAPK3, PPP2R5D, NRXN3, MCPH1, SMARCA2, ADORA2A, MEF2C, AGMO, PRKCB, UBR5, PPP2R1B, SEZ6L2, NFIA, DPP4, OPHN1, BRCA2, KMT2C, DISC1, ADA, ANK2, KCTD13, PTCHD1, FBXO33, MYH4, EP300, STXBP5, APBA2, NAA15, PRODH, RPL10, SCFD2, NAALADL2, HMGN1, TBC1D5, LRFN5, NUAK1, PRKDC, DUSP15, HLA-A, RAB39B, PHF2, AMT, SNX14, CTNNA3, KDM5B, ZWILCH, GALNT14, ADSL, FBXO40, DENR, NINL, CUL3, DOCK1, NCKAP5, KAT2B, MCM4, LAMA1, SYNE1, DIP2A, TBR1, PER1, GPHN, NSD1, EXT1, ICA1, ADK, GABRB3, MAOA, ATP10A, NLGN1, CTTNBP2, VIL1, CCT4, CNTN6, ACE, HTR1B, AHDC1, ASTN2, NDUFA5, ASH1L, RPS6KA3, KDM5C, SLC38A10, BCL11A, IL1RAPL2, MYO16, NCKAP1, HSD11B1, P2RX5, SLC25A12, CACNA1F, RPS6KA2, NEO1, TSC1, NRCAM, UBE2H, PRICKLE1, ARNT2, SPARCL1, DPP6, KRR1, PHRF1, GUCY1A2, TDO2, FMR1, SGSM3, RAI1, FEZF2, GRIN1, SOX5, ALDH5A1, DST, DHCR7, MFRP, PLN, TBX1, RELN, ATP1A3, MBD3, KIRREL3, CHD2, SPAST, EFR3A, PCDH9, NR3C2, MBD5, SLC4A10, GRIP1, HRAS, LAMB1, SHANK2, PSD3, CIBAR2, ROBO2, SCN1A, SATB2, GRIK2, KMT5B, EHMT1, CDKL5, HOMER1, PCDH10, SETD5, CDC42BPB, SCN2A, ETFB, CDH9, RAB2A, GRM7, GOLM2, AR, AKAP9, SLC1A1, MARK1, PARD3B, PREX1, SHANK3, DLGAP2, GPR37, LRBA, GRIK5, ERMN, PCDH19, DMPK, DEAF1, ACHE, CCDC88C, EMSY, SLC7A3, ARX, CADPS2, UPF3B, HTR3A, KMT2A, NXPH1, PIK3CG, ADCY5, ELAVL3, CACNA1E, GIGYF2, UBE3C, SLC1A2, GALNT13, ZBTB20, YWHAE, ELAVL2, LZTS2, TAF1, KDM4B, DMXL2, AVPR1A, RNF135, NPAS2, LZTR1, AGTR2, SETDB2, CNTNAP4, CDH8, MTOR, PCDH15, USP45, CLN8, PPP1R1B, ADRB2, PTEN, UBE3A, SYNGAP1, DNMT3A, KAT6A, HERC2, NBEA, RANBP17, MED13L, STXBP1, SHANK1, TSPAN7, OCRL, KMT2E, ERBIN, GSTM1, GRIN2B, KCNMA1, CACNA2D3, OTX1, CACNB2, FOXP2, HDAC4, DPYD, GPX1, NF1, RIMS3, PRICKLE2, EP400, AHI1, MTHFR, TRPM1, CNR1, JMJD1C, MACROD2, TCF7L2, SMARCC2, FABP5, RIT2, TERF2, CC2D1A, CHKB, REEP3, ESRRB, ITGB3, SIN3A, ST7, PAX5, GAS2, SLC6A1, WNK3, CDH22, DAPP1, KHDRBS2, MTF1, GRID2, GLIS1, SLC9A6, PTPN11, MYO9B, TNRC6B, ARID1B, EIF3G, ALG6, OXTR, IL1RAPL1, GNB1L, SLC6A8, MYT1L, TCF4, CAPRIN1, HEPACAM, SLC22A15, NRP2, HS3ST5, AGAP1, C4B, DSCAM, CNTNAP5, SBF1, MIB1, ATP2B2, RAPGEF4, NR2F1, CCDC91, CIMAP1D, CACNA1C, MDGA2, CTNND2, TSC2, RIMS1, SLC9A9, GATM, CADM1, VPS13B, DLX6, VASH1, AGBL4, SLC27A4, NLGN3, CNTNAP2, ILF2, SDC2, GPC6, ADNP, RBFOX1, CHD7, LRRC1, MECP2, CACNA1D, CAMK4, SGSH, DVL3, KCNJ10, TRIO, TRIP12, EN2, SETDB1, NUP133, BCKDK, DDX3X, FRK, GLO1, EIF4E, SLC12A5, SETBP1, RGS7, PAX6, NTRK1, SETD2, TBL1X, IRF2BPL, MNT, CACNA1H, CGNL1, MSR1, CTNNB1, NAV2, DNER, PRKD1, ATRX, USP7, DYRK1A, CACNA1I, NFIX, KCNQ2, RERE, NTNG1, EPC2, POGZ, SYT17, NTRK3, CNTN5, PIK3R2, GPR85, CHRNA7, STK39, MAGEL2, CAPN12, FOXP1, CTCF, NRXN1, HYDIN, FHIT, KCNQ3, LRP2, PLXNA4, SEMA5A, APH1A, ANXA1, KDM6B, GABRA4, TCF20, HECW2, TRPC6, ERG, CEP41, ABAT, MET, DLX2, AFF2, PLCB1, GRIN2A, FBN1, ELP4
Column: Table_5.XLSX-ASD-related_risk-Unnamed_5
Caption: al., 2011; Werling et al., 2016 (details on these gene sets are summarized in **Supplementary Table 5**)  Gene sets used in the GSEA analysis  Click here for additional data file

Genes (711): FHIP1B, IQSEC3, CELF5, DDX24, LHFPL4, CLASP1, AAK1, RAPGEF4, ARHGAP33, STOX2, TRIO, DENND5A, BCL9L, DYNC1H1, SPARCL1, BIRC6, KLHL22, MYO16, MED16, NDST1, ARHGAP44, GPM6A, HEATR5B, NF1, NRIP1, APBA1, OGDH, AGTPBP1, CACNA1A, HCN2, MAP3K12, RUSC1, TTYH3, KCNH3, KDM5C, DCTN1, ASPNAT, C2CD2L, LARS2, TCF4, PGM2L1, AGAP3, MTOR, HNRNPUL1, AP1B1, DIP2A, AP2A1, STXBP5, CPLX2, ARRB1, FAT3, SPHKAP, HSP90AB1, SIPA1L2, ATF7IP, SAP130, PINK1, AMPH, TULP4, TAOK1, WDR13, NEDD4, TRIM9, KAT6A, AKAP6, SLC8A2, RPH3A, NPTXR, IRS2, CHST2, PRR12, SLC12A5, UBE2O, PCDH10, ATP6V0D1, FOXO3, DLGAP4, SLITRK5, STXBP1, RAPGEF1, MED13, PAK6, CUX2, DLG2, TSHZ1, TNPO2, LLGL1, B3GAT1, GLUL, PPP3CA, CIT, BMPR2, INPP4A, SPEN, HMGXB3, MGAT5B, PDZD2, DLGAP3, SYNE1, NFIX, KNDC1, KIF1A, MAPK8IP1, ATP13A2, BAP1, PTK2B, SMARCA2, MFHAS1, GCN1, IQSEC2, NR2F1, ABCA3, CAMKK2, AGAP2, KCNC3, EP400, GPRIN1, DPYSL2, LARGE1, EPN1, RTN1, ATN1, ATXN1, LRRC41, CPLX1, DIDO1, MYCBP2, TNK2, TRAPPC10, ARID1B, DNAJC6, ALDOC, MBD5, PPM1E, NLGN3, FBXO41, ATG2B, DLGAP2, PRICKLE2, SBF1, CLTC, PCDH1, ACTB, SPTBN2, RERE, IGSF9B, SOBP, TNKS, ATP6V1B2, SPEG, SLC1A2, TPPP, MICAL2, UNC5A, UNC13C, RHOB, UBA1, LINGO1, ZEB2, SIPA1L1, GNB1, PACS1, ARVCF, CUL9, SRRM2, GRIN2B, NRXN1, ACLY, PFKM, CIC, GNAZ, COBL, PIP5K1C, PACS2, EHMT1, TTYH1, UBR3, FSCN1, FBXL16, NGEF, CHD4, FOXK2, GRAMD1B, WDR6, SALL2, SYNPO, SLC22A17, NAV1, SLC6A1, MINK1, NTRK2, DOT1L, RPTOR, YWHAG, R3HDM1, SON, HDAC5, ARHGAP39, CHN2, CYFIP2, PTCH1, EHMT2, ANK2, MAST4, RALGAPA1, TNIK, UBE3B, ARHGAP23, ATP6V0A1, CACNA1G, TLE3, ZCCHC14, NCAM1, ZNF106, FAT4, CACNB1, PUM2, UNC13A, MMP24, TRPC4AP, TNRC6B, ENC1, PSD, LMTK3, RELN, WNK1, ADD1, KCNB1, ATMIN, MACF1, NSD1, CHD8, NTRK3, BRD4, DLG4, EIF4G1, NCOR1, KIF1B, SMARCA4, CBX6, AHDC1, RC3H1, GRM5, TSPYL4, NISCH, NAV3, SCN8A, GRIN1, PRRC2B, MON2, KALRN, PLP1, GPAM, TRIM3, AFF3, SPRED1, MAGI2, ANK1, ANKRD52, EXTL3, CACNB3, SNPH, BCR, DISP2, HIVEP3, KCNQ3, FAM120A, PHF20, MAP4, DNM1, DHX30, UBR5, SV2A, FKBP8, SYT7, MYT1L, HK1, PREX1, LRP8, PLCB1, ARHGAP32, ADNP, THRA, XPO7, TMEM132A, SPRN, PLXND1, TRIP12, BSN, PCLO, GRM4, PHYHIP, KDM6B, NBEA, KIFC2, CDK17, EEF1A2, PITPNM1, DAB2IP, KIF5C, LRRN2, KCNT1, VPS13D, TAOK2, UBQLN1, IDS, FASN, DLC1, MAGED1, NRXN3, PLEC, HDAC4, HIVEP2, JAK1, WWC1, ARID2, TBC1D9B, ARHGEF7, TMEM151B, OLFM1, ARHGAP20, HCFC1, NSF, PKD1, CRMP1, EIF4G2, NRXN2, JPH3, RAPGEF2, HDLBP, UBQLN2, TRIM2, PRKCB, CKB, USP5, CDK5R2, TTC3, CABIN1, FAT1, FCHO1, DCAF6, MEF2D, SECISBP2L, STRN4, CELSR2, KLC1, MBP, CDK5R1, POLR2A, DLGAP1, SYT1, AGPAT3, UBAP2L, ATP1B1, RGS7BP, GABBR1, CAND1, CDC42BPB, TRIM37, TRO, MAP1A, PLD3, RC3H2, CRTC1, KCNA2, GNAS, SORT1, FAM171B, PER1, SGSM2, PCNX1, RYR2, PJA2, SEZ6L2, VAMP2, RAP1GAP2, SNAP25, PRRC2A, PCNX3, REV3L, XPO6, PHF12, AKT3, DMXL2, MYO10, LMTK1, IPO5, ARNT2, USP9X, PUM1, FBXL19, RALGAPB, PLXNA4, KIF5A, SEC16A, CAMK2N1, MAPK8IP3, CDC42BPA, PCDH9, SHANK2, SLC6A17, SGIP1, GRIK5, SEC14L1, UBE3C, CUX1, NWD1, SLC25A23, ZMIZ1, PPARGC1A, CADPS, MAP7D1, ARFGEF1, RTN4R, DTX1, PRKCG, ANKRD11, ALS2, ZHX3, SLC24A2, TTBK1, NFIC, ADARB1, PPFIA3, ZER1, DOCK3, PHLDB1, ARHGEF11, JPH4, PITPNM2, ELMO2, SLC4A8, CAMSAP1, DGKZ, DTNA, GRIK3, ATP9A, SPTBN1, LRRC8B, SPTAN1, NCOA2, APC2, CAMTA1, NACAD, CACNA1E, ADCY1, DIP2C, MAST2, NAV2, DCLK1, DIP2B, AUTS2, ARID1A, ZMIZ2, DLG5, CKAP5, LRP1, LMTK2, GSK3B, PTPRF, CLCN3, PREX2, FRMPD4, UQCRC1, IPO4, MIB1, PPP6R2, PTPN5, NLGN2, TMOD2, ANK3, SEC23A, APLP1, PTPRN2, SETD5, FRY, MED14, CPT1C, MAPKBP1, SPTB, SLC8A1, SMPD3, ARPP21, GTF3C1, RAPGEFL1, CACNA1B, LRP3, NCS1, MAST1, DAGLA, AFF4, ATP1A3, PTPRJ, KCND2, DIRAS2, EEF2, LRRC4B, DOCK9, KCNMA1, SORBS2, IRF2BPL, ULK2, PTPRT, CASKIN1, SASH1, SRCIN1, CLASP2, PLXNB1, CLEC16A, MAP1B, ABCA2, NCKAP1, HIPK2, INTS1, CNP, CHN1, ITPR1, ABCG1, PLXNA2, BLTP3B, ATG2A, PDE2A, ZFYVE1, ARHGEF12, SYNGR1, WNK2, FAT2, SRGAP3, DDN, BPTF, PCDH7, PDZD8, HIPK1, SLC4A4, AP3D1, TNS3, ZFR, LRRC7, PRKACB, PTPRS, CHD6, ARHGEF2, ARHGEF4, NCOR2, SPIRE1, BAZ2A, TLN2, GAS7, TMEM151A, ARHGAP35, EPHA4, NPAS2, PDE8B, VPS41, PIGQ, CTBP1, AP2A2, PDS5B, CHD3, USP22, SKI, BRSK2, ATG9A, EGR1, APC, TRPM3, CPE, IPO13, CLIP3, DSCAM, NHSL1, GPR162, TRRAP, TMEM8B, MYO18A, MAP2, TRAK2, ATP2A2, PRPF8, NCOA6, ZFHX2, TBC1D9, SYN1, BRSK1, PRRC2C, TTBK2, PLXNA1, APP, BAG6, AGRN, SORL1, GBF1, CELSR3, HTT, GNAO1, MAN2A2, NCOA1, CTNND2, SETX, NUP98, CDKL5, GABBR2, NDRG4, HERC1, SPAG9, KIF3C, ADCY5, TANC2, RALGDS, ABR, KIF21B, HIPK3, MTMR4, GRIN2A, R3HDM2, NRGN, ACO2, ZC3H4, ITSN1, HIVEP1, PTK2, DOCK4, RAP1GAP, KDM4B, SLC17A7, GNAL, ATP2B2, DAPK1, PTPN11, ULK1, GIT1, PRKCE, CAMSAP2, PTPRG, SIPA1L3, ARHGAP21, TMEM63B, GPR158, KCNH7, RHOBTB2, ARAP2, MYO5A, PTEN, CLSTN1, MED13L, ADAP1, TUBB4A, BCAN, OXR1, TIAM1, PPP2R1A, SH3BP4, GRK2, MAP4K4, DICER1, KCNH1, SMARCC2, SHANK1, PI4KA, AKAP9, PDE4B, ZC3H7B, RASGRP1, SREBF2, EML2, KIF21A, MAPK4, PPP2R5B, PKP4, ARHGEF17, APBB1, SYNJ1, ASH1L, PPP2R2C, CREBBP, MADD, TSC2, PCNX2, SCAP, STK25, RASGRF1, PPP6R1, DZANK1, CDK16, TCF25, LPIN2, SLC12A6, DUSP8, RIMBP2, KCNQ2, CHD5, ATP1A2, CACNA1I, MAPK1, EP300, MYH10, NCDN, HUWE1, ANKRD17, DPP8, PIKFYVE, PLCH2, SLC4A3, PTPRD, ATP1A1, TEF, EIF4G3, FYN, CAMTA2, WDFY3, APOE
Column: Table_5.XLSX-ASD-related_risk-Unnamed_6
Caption: al., 2011; Werling et al., 2016 (details on these gene sets are summarized in **Supplementary Table 5**)  Gene sets used in the GSEA analysis  Click here for additional data file

Paper: PMC8936588 (part 1 of 3)
